Source: Rummagene, which extracts columns of genes from supplementary tables. Genes are given as human symbols even where the study used another organism, and not in the table's order.

Genes (118): HNRNPH1, NELFCD, HNRNPK, ST13, SSB, LIN28A, LUC7L2, SNRPF, CSE1L, NUP153, ERH, ARGLU1, CBLL1, PPIL4, THOC2, RBM39, RBM17, NUP188, SNRPG, HSPH1, DNAJC1, RBM14, PRPF40B, HNRNPA1, HSPA8, KPNA4, BAG2, SYNCRIP, PCBP1, GEMIN7, NUTF2, KPNA3, SF3A3, SRRT, SYMPK, SRSF3, LSM10, SRRM2, RBM25, DNAJA3, CWC27, DNAJB1, HNRNPUL1, DHX9, SUMO3, RALY, TFIP11, RBM8A, HSP90AB1, HNRNPL, NPM1, PRPF4, AHSA1, STIP1, HNRNPA2B1, PSPC1, DDX5, NONO, SRPK1, SNRPD2, SNW1, CELF1, LSM8, CCNL1, DNAJB6, HSPA9, PRPF31, METTL3, LSM5, TPP2, RAE1, RBFOX2, NAA10, HNRNPH2, MAGOH, IPO4, C1QBP, FUS, ILF3, TCERG1, NUP205, SUB1, TXNL4B, PPIL1, SNRPD1, SFPQ, TARDBP, NXT2, CIRBP, ILF2, TNPO2, POLDIP3, SRSF1, SNRPE, SMNDC1, RAN, HSPA1A, SRSF2, RBMX, SF3B6, ALYREF, TCEA2, CWC15, HNRNPM, NUP98, SNRPD3, SRSF4, ELAVL2, XPO5, HSPA1B, RBM3, SRPK2, HNRNPC, RANGAP1, SRSF5, BAG1, HNRNPDL, WBP4
Column: jhd-11-jhd220538-s002.xlsx-Cluster_3-Unnamed_36
Caption: the functional consequence of the interaction. This Htt protein interaction data is compiled in **Supplementary Table 1**  Supplementary Table 1  Click here for additional data file

Genes (114): GTF2F2, HNRNPC, CBLL1, TCERG1, SRSF1, HSPA1L, NXT2, HNRNPK, NELFCD, LSM5, NUP93, RBM17, THOC2, KPNA3, SRSF5, SF3B6, POLDIP3, CTNNBL1, KPNA1, ERH, SYNCRIP, TARDBP, XPO7, CCNL1, HNRNPA0, ILF2, TXNL4A, HSPB8, SNRPD3, SUB1, RANGAP1, BAG2, SNRPF, DNAJA3, RANBP1, DHX15, RBFOX2, HNRNPH3, HSPA2, HSPB1, SRSF3, NUP188, RPS19BP1, MCM3AP, LUC7L2, CWC22, SNW1, NUP205, SNRPG, RBM3, HSPA8, CIRBP, SNRPD1, BAG3, SRPK1, SRRM2, HSP90AB1, HSPH1, SRSF4, ARGLU1, NUP98, METTL3, NUDT21, SRSF2, HNRNPH2, CHTOP, CELF1, NUP153, RAN, HNRNPA1, RAE1, HNRNPA2B1, RALY, RBM39, PSPC1, C1QBP, SNRPE, SNRPD2, PRPF3, HNRNPUL1, DHX9, TFIP11, RBMX, SF3B4, NAA10, PRPF31, HNRNPM, IPO9, HNRNPL, RBM8A, SFPQ, DNAJB1, SATB1, HNRNPH1, ELAVL2, MAGOH, PRPF40A, DNAJB6, AHSA1, KPNB1, HNRNPDL, HSPA9, LSM8, FUS, NUTF2, SSB, AGO2, ALYREF, WBP4, DDX5, ST13, ILF3, HSPA1A, HNRNPA3
Column: jhd-11-jhd220538-s002.xlsx-Cluster_3-Unnamed_37
Caption: the functional consequence of the interaction. This Htt protein interaction data is compiled in **Supplementary Table 1**  Supplementary Table 1  Click here for additional data file

Genes (116): ST13, DNAJB6, PPIL1, CHTOP, STAU1, NUTF2, HSPA9, BAG2, RBM17, RBMX, PRPF40A, IPO4, HSPA1A, BAG3, THOC2, SATB1, PCBP1, RANGAP1, FUBP1, NUP98, ARGLU1, KPNA1, HSPA1L, PSPC1, SNRPD1, NAA10, HSPA1B, SSB, SRRM2, HNRNPC, HNRNPAB, BAG1, CBLL1, SMNDC1, ELAVL2, SRSF3, KPNA3, XPO7, NUP205, SFPQ, STIP1, DHX9, HSP90AB1, RBM14, CIRBP, SNRPD3, SRPK1, HNRNPH3, CELF1, HSPB1, GTF2F2, NELFCD, PRPF31, ILF2, SART1, POLDIP3, RANBP1, TARDBP, DHX15, HNRNPUL1, CTNNBL1, HNRNPA3, NAA15, TFIP11, ERH, HNRNPH2, LSM8, NONO, SRSF5, C1QBP, SENP6, SRSF4, LSM5, DNAJB1, NPM1, RBM3, TCERG1, SRSF1, NUP93, DNAJA3, SUMO3, DNAJC1, HNRNPK, HNRNPL, HNRNPA2B1, PRNP, HSPH1, SF3B6, SRSF2, RBM39, DDX5, AHSA1, CWC15, RALY, GEMIN7, RAN, HNRNPM, HNRNPH1, SRPK2, NXT2, SNRPD2, HNRNPDL, ILF3, NUP188, PRPF3, LSM10, METTL3, IPO7, HSPA8, HNRNPA1, LUC7L2, RBM8A, TPP2, SYNCRIP, SNRNP27, KPNA2
Column: jhd-11-jhd220538-s002.xlsx-Cluster_3-Unnamed_38
Caption: the functional consequence of the interaction. This Htt protein interaction data is compiled in **Supplementary Table 1**  Supplementary Table 1  Click here for additional data file

Genes (111): HSPA8, KPNB1, TXNL4B, GEMIN7, CTNNBL1, SYNCRIP, CWC15, CBLL1, XPO7, C1QBP, BAG1, DNAJB6, NUDT21, HSPA1A, SUB1, SSB, RBFOX2, RAE1, WBP4, NUP98, SRSF5, SNRPF, HNRNPA3, KPNA4, SF3B4, NUTF2, CIRBP, SART1, HSPA9, SNRPG, LSM5, SOWAHC, SNRPD3, SNRPE, HNRNPUL1, NAA10, DNAJA3, SRSF2, ARGLU1, HNRNPK, SUMO3, ILF2, HNRNPA0, DDX5, NONO, SNRPD2, TAF15, RANGAP1, NPM1, SNRNP27, PSPC1, ALYREF, HNRNPL, SRSF4, SNRPD1, RBM39, DNAJC8, TCERG1, SRSF3, SNW1, CHTOP, ELAVL2, NUP153, RCC1, KPNA3, RBM8A, DHX9, SF3B6, HSPH1, SRRM2, RANBP1, RBM17, HSP90AB1, CELF1, KPNA1, AGO2, DNAJC1, TFIP11, S100A1, SF3B5, ERH, RBM14, MCM3AP, SATB1, POLDIP3, LSM8, KPNA2, HNRNPH3, DHX15, HNRNPM, ILF3, NELFCD, PRPF31, LIN28A, RBM3, BAG3, THOC2, HNRNPH2, SRPK2, SRPK1, NXT2, NUP93, ST13, HNRNPA2B1, SFPQ, HNRNPH1, RBMX, HNRNPDL, SRSF1, HNRNPA1, AHSA1
Column: jhd-11-jhd220538-s002.xlsx-Cluster_3-Unnamed_39
Caption: the functional consequence of the interaction. This Htt protein interaction data is compiled in **Supplementary Table 1**  Supplementary Table 1  Click here for additional data file

Genes (111): HNRNPK, BAG1, KPNA3, LSM5, CWC15, TXNL4B, NPM1, THOC2, MAGOH, CMAS, ILF2, HSPB1, RBM25, RBM39, PPIL1, HNRNPL, NUDT21, BAG2, SRSF5, DNAJB6, SUB1, HNRNPA2B1, METTL3, POLDIP3, AHSA1, NUTF2, ERH, NAA10, ARGLU1, NONO, CLK3, TFIP11, UBL5, SRSF4, RBMX, HNRNPUL1, RBM3, RALY, XPO7, TCERG1, SSB, SNRPE, SNRPD3, HSPA1A, HNRNPA3, HSPH1, SF3A3, TARDBP, IPO4, DHX15, PRPF40B, SRSF1, AGO2, POLR2H, SRSF2, RBFOX2, PRPF31, SYNCRIP, KPNA2, HSPA8, PRPF4, NELFCD, SNRNP27, RBM17, DDX5, LSM8, RAE1, CSE1L, SF3B6, DHX9, PCBP1, SNRPF, RANGAP1, ALYREF, PPID, HSP90AB1, NUP205, HNRNPH1, HNRNPH2, C1QBP, RBM14, HNRNPM, CIRBP, SYMPK, LUC7L2, CCNL1, TNPO2, NUP98, SNW1, CELF1, NXT2, SNRPG, PRPF3, SRRM2, HNRNPH3, HNRNPDL, ELAVL2, HSPA1L, NUP93, HNRNPA1, RBM8A, CHTOP, SNRPD1, CBLL1, RANBP1, PPIL4, ILF3, DNAJA3, BAG3, KPNA1, SNRPD2
Column: jhd-11-jhd220538-s002.xlsx-Cluster_3-Unnamed_40
Caption: the functional consequence of the interaction. This Htt protein interaction data is compiled in **Supplementary Table 1**  Supplementary Table 1  Click here for additional data file

Genes (118): SART1, DNAJC1, DDX5, NAA15, BAG3, DNAJB6, NUP93, POLR2A, MCM3AP, HSPB1, CHTOP, LIN28A, SUB1, LSM8, DNAJB1, TXNL4B, PRPF4, SF3B6, PCBP1, HNRNPDL, RANBP1, SNRPG, PPIL1, ERH, SNRPD1, HNRNPK, ELAVL2, PSPC1, HNRNPH1, NELFCD, AHSA1, DHX15, SNRPD2, DNAJA3, HSPA8, NONO, KPNB1, AGO2, NPM1, NUDT21, PPID, HNRNPAB, SUMO3, HNRNPL, IPO9, RAE1, HSPA2, ILF3, S100A1, TPP2, TAF15, POLR2H, SRSF4, SSB, PPIH, XPO5, CBLL1, TCERG1, NXT2, KPNA4, DHX9, CCNL1, FUBP1, HNRNPA3, XPO7, HNRNPA1, SF3A3, CIRBP, HSPH1, SNRNP27, RBM17, NUP98, EWSR1, CSE1L, HSPA9, SYMPK, HNRNPH2, RBM14, TNPO2, RALY, RBFOX2, SRSF3, SRSF5, RANGAP1, C1QBP, SNW1, ARGLU1, SATB1, RBM3, MBNL1, ALYREF, POLDIP3, SFPQ, MAGOH, ILF2, BAG1, CELF1, NAA10, RBM8A, TARDBP, HNRNPM, PRPF40B, SNRPD3, NUTF2, NUP205, HNRNPH3, RBM39, HNRNPUL1, SRSF1, LUC7L2, HNRNPA2B1, KPNA3, SF3B4, SRRM2, CWC15, LSM5, RBMX, SRSF2
Column: jhd-11-jhd220538-s002.xlsx-Cluster_3-Unnamed_41
Caption: the functional consequence of the interaction. This Htt protein interaction data is compiled in **Supplementary Table 1**  Supplementary Table 1  Click here for additional data file

Genes (114): ELAVL2, AHSA1, NUDT21, HNRNPH1, HNRNPDL, CIRBP, PRPF3, MAGOH, RBM3, HNRNPUL1, CWC15, HSPA1A, C1QBP, RBM39, METTL3, TARDBP, THOC2, PRPF40B, NUP205, HNRNPA1, NUTF2, SNRPD2, SF3B4, NAA15, SF3B6, PRPF31, AGO2, PCBP1, RBMX, BAG1, SRSF2, SNRNP27, BAG3, XPO5, NUP93, TNPO2, NONO, DNAJC1, CSE1L, RCC1, NUP98, HNRNPA3, PRPF4, DNAJB6, ST13, SUMO2, SNW1, SNRPG, RBFOX2, RANGAP1, SUB1, RBM14, HSPH1, RANBP1, POLR2H, CWC22, NPM1, NELFCD, MCM3AP, FUBP1, ERH, LSM8, SUMO3, RAE1, NUP153, SRSF4, KPNA2, KPNA3, SRSF3, XPO7, CELF1, ALYREF, HNRNPL, RALY, SSB, TFIP11, STIP1, IPO7, SRSF1, LSM5, DNAJA3, DHX15, RBM17, KPNA4, NAA10, NXT2, SRRM2, HNRNPH2, SATB1, TPP2, HSPA8, DHX9, ILF2, GEMIN7, IPO4, HSPB1, S100A1, SRSF5, CHTOP, SNRPD3, PPIL1, TCERG1, SART1, DDX5, HNRNPM, HNRNPA2B1, RAN, SFPQ, HNRNPK, RBM8A, SNRPD1, GTF2F2, ILF3, ARGLU1
Column: jhd-11-jhd220538-s002.xlsx-Cluster_3-Unnamed_42
Caption: the functional consequence of the interaction. This Htt protein interaction data is compiled in **Supplementary Table 1**  Supplementary Table 1  Click here for additional data file

Genes (111): PCBP1, RBM39, NAA10, SF3B4, TNPO2, CWC27, NUDT21, ELAVL2, CSE1L, KPNB1, PRPF40A, HSPA8, CMAS, POLDIP3, TPP2, BAG3, HNRNPAB, SSB, ERH, SNRPF, SRSF4, NPM1, POLR2H, DHX9, LIN28A, TCERG1, ARGLU1, SRSF5, NUP205, HSPH1, RBM3, C1QBP, RAN, HNRNPA1, SMNDC1, KPNA3, POLR2A, CWC15, DDX5, KPNA4, RBM8A, TARDBP, HNRNPDL, TFIP11, XPO7, SNRNP27, ALYREF, HNRNPK, S100A1, IPO9, ILF3, THOC2, ILF2, NXT2, MAGOH, TCEA2, PPIL1, NELFCD, RANGAP1, LSM8, CHTOP, SENP6, PPID, RANBP1, HNRNPH1, RAE1, NUP153, PRPF31, SUMO3, RBMX, HSPA9, NUP98, SNRPD1, RBM17, CELF1, HNRNPL, EWSR1, HNRNPM, DNAJA3, SUB1, SNRPD2, HNRNPA0, PRPF4, WBP4, RBM25, SFPQ, HNRNPA2B1, SRSF1, SNRPD3, DHX15, SF3B6, SNRPE, AGO2, NONO, RBM14, XPO5, SRSF2, CBLL1, LSM5, HSPA1B, SRRM2, HSPA2, CWC22, SYMPK, METTL3, PRPF3, DNAJB6, HNRNPUL1, HNRNPA3, SART1, SNW1
Column: jhd-11-jhd220538-s002.xlsx-Cluster_3-Unnamed_43
Caption: the functional consequence of the interaction. This Htt protein interaction data is compiled in **Supplementary Table 1**  Supplementary Table 1  Click here for additional data file

Genes (117): RAE1, IPO4, PPIL4, SUMO3, DNAJC8, TXNL4B, TRAP1, SRRM2, RBM3, CWC22, SRSF2, SATB1, RBFOX2, TPP2, NUDT21, PRPF31, CSE1L, RBM17, HNRNPDL, ARGLU1, DDX5, SNRPD3, SOWAHC, RBM14, HSPA1B, METTL3, ALYREF, DNAJB6, SF3B6, XPO5, SRSF3, RCC1, SUB1, SMNDC1, NUP98, SRSF5, RBM8A, DNAJC1, RBMX, ILF3, SNRPD1, XPO7, KPNA1, PRKRA, NUP205, CELF1, PRPF3, HSPA9, SF3A3, DHX15, SFPQ, TCERG1, SNRPE, C1QBP, PPIL1, DNAJB1, ILF2, HSPA1A, SNRPD2, SNW1, RANBP1, SRSF1, CBLL1, SSB, BAG3, MCM3AP, THOC2, HNRNPH1, HSPH1, LSM5, SRSF4, PCBP1, TXNL4A, RALY, GTF2F2, SYMPK, NUTF2, TFIP11, HNRNPA1, NONO, NUP153, HNRNPA2B1, PRPF40B, AHSA1, DHX9, PPID, HNRNPK, TCEA2, POLDIP3, TARDBP, ELAVL2, RBM39, HNRNPL, HNRNPA0, IPO7, HNRNPA3, HNRNPAB, MBNL1, DNAJA3, NXT2, SRPK2, KPNA2, PSPC1, CCNL1, NPM1, RAN, HSPB1, RPS19BP1, KPNA3, NELFCD, BAG1, MAGOH, NAA10, HSPA8, CWC15, TNPO2, ERH
Column: jhd-11-jhd220538-s002.xlsx-Cluster_3-Unnamed_44
Caption: the functional consequence of the interaction. This Htt protein interaction data is compiled in **Supplementary Table 1**  Supplementary Table 1  Click here for additional data file

Genes (122): PPIH, HNRNPK, DNAJA3, NAA15, HSPB8, TCERG1, SNRPF, THOC2, PRPF4, LSM5, NUP153, RANGAP1, SRSF2, SSB, SFPQ, TARDBP, LSM8, SART1, HNRNPL, SF3B6, S100A1, LUC7L2, HSPA1L, SYNCRIP, HNRNPA2B1, NUDT21, RBFOX2, HSPA2, SNRPD3, DNAJB6, RALY, SNRPD1, SNRPD2, SMNDC1, SYMPK, NPM1, HNRNPA3, EWSR1, RBM3, ILF3, IPO7, SATB1, PSPC1, RBMX, RAN, SRSF4, SNW1, DHX9, NELFCD, XPO5, HSPA1B, KPNA4, CELF1, DHX15, WBP4, HNRNPA1, ALYREF, POLR2A, BAG1, ELAVL2, XPO7, NAA10, CWC15, SF3B5, POLDIP3, ILF2, HNRNPUL1, STRBP, TXNL4B, UBL5, ERH, METTL3, SUMO3, DDX5, C1QBP, TPP2, HNRNPH1, HSPA8, KPNA3, NUTF2, HNRNPDL, HSPA1A, PRKRA, NXT2, SNRPE, SENP6, SRRM2, SNRNP27, SRPK2, ARGLU1, SF3B4, PPID, SRSF1, RBM17, SRSF3, HSPB1, TSLIG3A, TFIP11, GTF2F2, FUBP1, HNRNPH2, RBM39, PRPF31, CBLL1, HSPH1, CHTOP, PCBP1, KPNB1, NUP98, STAU1, SUB1, RAE1, MAGOH, TNPO2, SF3A3, PRPF3, RBM14, CWC22, BAG3, LIN28A, SRSF5, RBM8A
Column: jhd-11-jhd220538-s002.xlsx-Cluster_3-Unnamed_45
Caption: the functional consequence of the interaction. This Htt protein interaction data is compiled in **Supplementary Table 1**  Supplementary Table 1  Click here for additional data file

Genes (117): NUP153, RBM17, KPNA1, SRSF3, HSPA9, SF3B6, SATB1, AGO2, HNRNPK, HSPB1, PRPF3, CWC22, HNRNPA2B1, C1QBP, SRSF1, NXT2, PPIL1, LIN28A, POLR2A, SF3A3, PRPF40B, WBP4, MBNL1, CMAS, SRRM2, NUDT21, SYMPK, LSM5, ILF2, FUBP1, DHX15, XPO5, SNRPG, PSPC1, SNW1, HNRNPDL, TXNL4A, DHX9, RBFOX2, NELFCD, HSPA1L, NUTF2, HSPA1A, RBM39, TFIP11, SMNDC1, XPO7, SNRPD2, RAE1, CSE1L, PRNP, RCC1, SRSF5, TCERG1, GTF2F2, NPM1, HNRNPL, RBM3, SART1, CWC15, KPNA4, PPIL4, TARDBP, SYNCRIP, PPID, PRPF40A, DNAJA3, IPO9, HSPA8, CCNL1, TCEA2, HSPB8, PCBP1, HSPH1, SNRPE, CHTOP, HNRNPUL1, SUB1, RANGAP1, MAGOH, SSB, ST13, DNAJC1, CELF1, RBM8A, CBLL1, TXNL4B, SUMO2, SFPQ, KPNB1, DNAJB1, SRSF4, NUP98, SUMO3, POLDIP3, ILF3, BAG1, RBMX, SNRNP27, ARGLU1, SNRPD1, RBM14, SF3B4, DDX5, ALYREF, ELAVL2, PRPF31, HNRNPA3, SRSF2, ERH, RALY, HNRNPH1, HNRNPA1, NAA10, TRAP1, GEMIN7, LSM8
Column: jhd-11-jhd220538-s002.xlsx-Cluster_3-Unnamed_46
Caption: the functional consequence of the interaction. This Htt protein interaction data is compiled in **Supplementary Table 1**  Supplementary Table 1  Click here for additional data file

Genes (107): HNRNPH1, CHTOP, MCM3AP, SRSF3, POLDIP3, FUBP1, RBM14, NUDT21, HNRNPA2B1, PRPF3, ALYREF, POLR2A, SRSF5, SNRNP27, SF3B4, RBM8A, BAG2, SRSF4, GTF2F2, SRRM2, SNW1, TAF15, KPNA1, RAE1, LUC7L2, DNAJB6, SUB1, TRAP1, ERH, POLR2H, HSPA1L, CMAS, SF3B6, RBM39, MAGOH, HSPB1, RBM3, HNRNPDL, HNRNPL, DNAJA3, NELFCD, LSM10, PRPF40A, NUP98, HSPA1B, USP25, C1QBP, SRSF1, RBMX, PPID, DNAJC8, TCEA2, SNRPG, PSPC1, HNRNPA0, ILF2, KPNA3, RBFOX2, SUMO2, SNRPD1, HSPA8, SYMPK, RBM25, TXNL4B, NAA10, SRSF2, PPIL4, SF3A3, SART1, SNRPD2, SYNCRIP, CELF1, SSB, ELAVL2, TXNL4A, THOC2, HNRNPUL1, HNRNPK, AGO2, METTL3, DHX9, RALY, NXT2, RANGAP1, PCBP1, ARGLU1, CWC15, HSPH1, TPP2, HNRNPA3, RBM17, TARDBP, HNRNPA1, HSPA1A, BAG1, XPO5, RAN, DHX15, DNAJB1, NPM1, DDX5, PRPF4, CCNL1, SUMO3, ST13, NUP93, PRPF31
Column: jhd-11-jhd220538-s002.xlsx-Cluster_3-Unnamed_47
Caption: the functional consequence of the interaction. This Htt protein interaction data is compiled in **Supplementary Table 1**  Supplementary Table 1  Click here for additional data file

Genes (117): HNRNPH1, SYNCRIP, CELF1, ERH, GTF2F2, RBM8A, RBM14, HNRNPA2B1, CCNL1, C1QBP, NONO, SRSF3, TAF15, RBM3, SNRPD1, HSPA1A, CMAS, PPID, LSM5, RAN, TRAP1, SRSF2, CWC15, SF3B6, HSPB1, NUTF2, PRPF31, SRSF5, SART1, CTNNBL1, KPNA3, NUP98, TNPO2, NAA15, SRRM2, MCM3AP, SYMPK, HSPA9, SSB, SNRPG, RBFOX2, HSPA8, ALYREF, SMNDC1, DNAJA3, STAU1, NELFCD, SFPQ, SNRPF, KPNA1, SENP6, ILF2, HSPA2, PSPC1, SUB1, LIN28A, HNRNPH2, RBM25, STIP1, SUMO2, HNRNPDL, DNAJB1, NAA10, POLR2H, CHTOP, HNRNPK, BAG1, RBMX, SNRNP27, SF3B4, RANGAP1, SNRPE, NUDT21, IPO7, DDX5, DNAJC1, DHX15, ILF3, CBLL1, SRSF4, HNRNPL, ARGLU1, NXT2, BAG2, SRSF1, RBM39, NPM1, TCERG1, POLR2A, PCBP1, RCC1, XPO7, TSLIG3A, AGO2, RAE1, SUMO3, HNRNPA1, KPNA2, AHSA1, HNRNPA3, PPIH, PRPF3, HNRNPA0, CSE1L, RALY, PRPF40B, HNRNPUL1, HSPH1, RPS19BP1, PPIL1, TARDBP, GEMIN7, SNRPD2, DHX9, HNRNPAB, KPNB1, SATB1
Column: jhd-11-jhd220538-s002.xlsx-Cluster_3-Unnamed_48
Caption: the functional consequence of the interaction. This Htt protein interaction data is compiled in **Supplementary Table 1**  Supplementary Table 1  Click here for additional data file

Genes (107): SNRPG, ARGLU1, RBM8A, ILF2, TRAP1, DNAJA3, RPS19BP1, HNRNPA1, HNRNPA0, SYMPK, SF3A3, SUMO2, DNAJC8, NPM1, SATB1, PPIL4, NXT2, HNRNPUL1, SUB1, MAGOH, PRPF3, CELF1, HSPA9, SART1, ILF3, XPO7, SRSF1, NUTF2, SRPK2, DNAJB2, SMNDC1, PCBP1, HNRNPH1, PRPF40B, RBM3, PSPC1, SF3B6, LIN28A, AGO2, SRSF3, DNAJB6, NUP98, LSM10, SRSF5, SFPQ, HNRNPA3, RCC1, DHX9, HSPA1A, SRSF4, PRPF31, GTF2F2, NAA10, BAG2, SNRNP27, SUMO3, NUDT21, IPO9, CBLL1, MCM3AP, RALY, HSPA8, KPNA3, NUP153, NELFCD, CMAS, HNRNPDL, RBM14, RAN, RBMX, METTL3, C1QBP, RBM17, HNRNPL, HSPH1, NUP93, LUC7L2, CWC22, EWSR1, TXNL4A, SENP6, NONO, SNRPD1, RAE1, CWC15, HNRNPK, PRPF4, SNW1, SSB, ST13, LSM5, HNRNPA2B1, SNRPD2, SRRM2, HSPA1L, DDX5, SRSF2, FUBP1, POLR2A, XPO5, DHX15, ALYREF, IPO4, KPNA1, RBM25, ELAVL2, AHSA1
Column: jhd-11-jhd220538-s002.xlsx-Cluster_3-Unnamed_49
Caption: the functional consequence of the interaction. This Htt protein interaction data is compiled in **Supplementary Table 1**  Supplementary Table 1  Click here for additional data file

Genes (115): SENP6, ALYREF, KPNB1, LUC7L2, EWSR1, SART1, DNAJC1, AGO2, HNRNPA1, ARGLU1, CHTOP, SRSF2, DHX15, NPM1, DNAJB2, THOC2, ILF3, SUMO2, HNRNPA2B1, HSPA8, SRSF4, NUDT21, HSPA1A, CELF1, RBM8A, DDX5, SRRM2, SNRPE, HNRNPL, RAE1, RPS19BP1, RANGAP1, SOWAHC, SNW1, SYNCRIP, RALY, TCERG1, METTL3, PPIL4, POLR2A, ERH, IPO4, HNRNPUL1, TPP2, PPIL1, ELAVL2, RBM3, PRPF3, HSPA1B, CMAS, HNRNPDL, NUP205, SSB, NUTF2, MAGOH, SF3B6, ILF2, NAA10, NUP93, SF3B5, SUMO3, NUP98, HSPB1, NXT2, GTF2F2, WBP4, KPNA3, DNAJB1, SUB1, HNRNPK, HSPH1, RBM25, HSPA2, DNAJA3, PRPF40B, PPID, MCM3AP, SRSF1, PRPF4, TRAP1, CBLL1, TAF15, KPNA4, RBM14, RAN, UBL5, CCNL1, SNRPD2, CWC15, NELFCD, PRPF31, HNRNPA3, NUP153, LSM5, SNRNP27, SRSF3, CWC22, DNAJB6, LIN28A, XPO5, SATB1, PCBP1, SF3A3, SRSF5, DHX9, HNRNPA0, SYMPK, HNRNPAB, RBMX, NONO, CLK3, SFPQ, SNRPD1, HNRNPH1, BAG3
Column: jhd-11-jhd220538-s002.xlsx-Cluster_3-Unnamed_50
Caption: the functional consequence of the interaction. This Htt protein interaction data is compiled in **Supplementary Table 1**  Supplementary Table 1  Click here for additional data file

Genes (105): METTL3, CHTOP, CCNL1, SUB1, DNAJB6, HNRNPAB, ELAVL2, AHSA1, KPNA2, THOC2, DHX15, SYMPK, KPNA3, PPID, MAGOH, SF3B4, NUDT21, SF3B6, GTF2F2, SUMO2, SRSF1, HNRNPK, EWSR1, DNAJB1, BAG2, SUMO3, HNRNPA3, CELF1, SSB, NAA10, RBM25, TXNL4B, SRSF5, HNRNPH1, RBM8A, NELFCD, SRSF2, SRSF4, RBM3, UBL5, PCBP1, HSPA1A, FUBP1, HSPB1, SART1, RBMX, RAN, KPNB1, PPIL1, BAG1, SNRPD1, RAE1, ILF2, AGO2, CTNNBL1, RBM39, TCERG1, HNRNPDL, MBNL1, RBM14, ILF3, WBP4, CWC15, LSM5, NPM1, HSPH1, HNRNPA2B1, DHX9, TARDBP, STIP1, PRPF31, HNRNPL, CBLL1, PRPF4, DNAJC1, SNRPG, SATB1, POLR2A, CMAS, PPIL4, NONO, LIN28A, SFPQ, NUP205, HNRNPUL1, C1QBP, ERH, TAF15, SRSF3, HSPA1B, DNAJC8, PRPF3, SF3A3, SENP6, PSPC1, HSPA8, SNRNP27, NUP98, DNAJA3, SNRPD2, ALYREF, TRAP1, SRRM2, NUTF2, SMNDC1
Column: jhd-11-jhd220538-s002.xlsx-Cluster_3-Unnamed_51
Caption: the functional consequence of the interaction. This Htt protein interaction data is compiled in **Supplementary Table 1**  Supplementary Table 1  Click here for additional data file

Genes (109): KPNA3, SYMPK, ELAVL2, DNAJA3, RAE1, HSPA8, KPNB1, HSPB1, RPS19BP1, NUDT21, PPID, SMNDC1, SFPQ, SNRNP27, HNRNPH2, SRSF1, PRPF4, HSPH1, SNW1, SSB, NELFCD, HNRNPL, ARGLU1, HSPA1A, BAG1, DDX5, WBP4, PRPF31, SRSF3, PSPC1, TNPO2, HNRNPDL, CWC22, XPO7, LIN28A, SATB1, GTF2F2, SRSF5, HNRNPA3, ALYREF, CCNL1, TARDBP, PCBP1, NUP93, SYNCRIP, GEMIN7, SUB1, DNAJB6, HNRNPA1, SENP6, RBMX, NAA10, TXNL4B, SNRPF, KPNA2, SRSF4, SRSF2, PRPF3, NUP98, RALY, HNRNPK, RBM39, RBM25, CHTOP, TAF15, SRRM2, PPIL1, ILF2, HSPA1L, ILF3, RBM3, NONO, HNRNPUL1, RBM8A, POLR2A, MAGOH, DHX9, STRBP, SF3B4, CSE1L, NPM1, SNRPD2, RBM17, CELF1, HSPA9, FUBP1, HNRNPH1, RAN, HNRNPA0, METTL3, CWC15, CBLL1, PPIL4, NUTF2, LSM5, BAG3, NAA15, RBM14, SF3B6, PRPF40B, PRPF40A, C1QBP, PPIH, HSPA2, HNRNPA2B1, SNRPD1, SUMO3, KPNA1, BAG2
Column: jhd-11-jhd220538-s002.xlsx-Cluster_3-Unnamed_52
Caption: the functional consequence of the interaction. This Htt protein interaction data is compiled in **Supplementary Table 1**  Supplementary Table 1  Click here for additional data file

Genes (108): SF3B6, PRPF3, NUP98, NONO, HSPH1, DNAJB6, NUTF2, TXNL4B, STIP1, NELFCD, PSPC1, WBP4, METTL3, BAG1, DHX15, ALYREF, RBM3, CBLL1, HNRNPK, KPNA4, CWC22, RBM14, SRSF2, NUP93, DHX9, BAG2, SSB, ILF3, ERH, RBM8A, TNPO2, SRSF5, PCBP1, EWSR1, HNRNPA3, CWC27, PPIL1, HNRNPH1, SENP6, SRSF4, HNRNPH2, ELAVL2, RBM25, SMNDC1, DNAJC8, DNAJB1, KPNA3, SFPQ, NUP153, LIN28A, ILF2, RAE1, CELF1, SUMO3, PPIL4, DNAJC1, RBM17, HSPA1A, HSPA2, RAN, TCEA2, CWC15, SF3B5, XPO5, TCERG1, SNRPD1, SRSF3, HSPB1, HNRNPDL, HNRNPA2B1, SYMPK, PRPF40A, HNRNPA1, KPNB1, HNRNPA0, DNAJA3, CSE1L, SRSF1, PRPF31, LSM5, HNRNPAB, IPO7, RALY, TARDBP, POLR2A, DDX5, S100A1, RBM39, SUB1, RBMX, TPP2, TRAP1, NPM1, GTF2F2, NXT2, SRRM2, PRPF4, NUDT21, SOWAHC, CCNL1, C1QBP, GEMIN7, SART1, HNRNPUL1, XPO7, SYNCRIP, SATB1, HNRNPL
Column: jhd-11-jhd220538-s002.xlsx-Cluster_3-Unnamed_53
Caption: the functional consequence of the interaction. This Htt protein interaction data is compiled in **Supplementary Table 1**  Supplementary Table 1  Click here for additional data file

Genes (103): DDX5, KPNA1, TNPO2, HNRNPA2B1, PRPF31, METTL3, WBP4, DNAJC1, PRPF3, CWC15, RAE1, SSB, SNRPE, HNRNPA1, HNRNPK, LIN28A, SF3B4, HSPA8, CHTOP, SMNDC1, SUMO3, DNAJA3, NUTF2, C1QBP, BAG2, RBMX, XPO5, TARDBP, SUB1, SRSF4, GTF2F2, RBM14, NUDT21, HNRNPDL, PSPC1, STAU1, LSM8, DHX15, PRPF40A, NXT2, PPID, CCNL1, RCC1, ILF3, HSPA9, TAF15, PPIL4, NUP93, SNRPD2, NAA10, RAN, BAG3, HSPA12A, GEMIN7, SNRPG, HSPA1A, XPO7, MAGOH, SNRPF, CELF1, RBM8A, HSPA2, AGO2, HNRNPL, HNRNPUL1, HNRNPH2, UBL5, CBLL1, SRSF5, LSM5, HSPA1B, NPM1, TRAP1, LUC7L2, SRRM2, HNRNPA3, SATB1, CSE1L, DNAJB6, DHX9, SF3B5, BAG1, NUP98, SRSF3, RBM25, MCM3AP, ARGLU1, RBM39, TCERG1, ELAVL2, SRSF2, HSPH1, THOC2, HNRNPA0, SFPQ, DNAJB1, PPIL1, ALYREF, SENP6, PPIH, SNRPD1, HNRNPH1, PCBP1
Column: jhd-11-jhd220538-s002.xlsx-Cluster_3-Unnamed_54
Caption: the functional consequence of the interaction. This Htt protein interaction data is compiled in **Supplementary Table 1**  Supplementary Table 1  Click here for additional data file

Genes (99): HSPA1A, STIP1, HNRNPK, ILF3, RBM14, DNAJC1, GTF2F2, SF3B4, PPID, NAA10, XPO5, PRPF40A, WBP4, MCM3AP, LIN28A, MAGOH, TCERG1, SF3A3, HNRNPA2B1, NUP93, ARGLU1, TPP2, DHX15, AGO2, RPS19BP1, DNAJB1, HNRNPL, HNRNPUL1, SFPQ, SRRM2, GEMIN7, SMNDC1, HNRNPDL, RBM8A, LSM8, SRSF4, HNRNPA3, SUMO3, KPNB1, HNRNPAB, C1QBP, TSLIG3A, RBM25, SYMPK, SNRPD2, HSPA12A, SNRPD1, PRPF4, RBM39, ALYREF, PRPF3, HSPA8, CWC15, TARDBP, SF3B6, ILF2, POLR2A, DNAJB2, TNPO2, BAG3, NUP98, SF3B5, HSPA9, SRSF2, RAN, DNAJB6, RALY, PRNP, SNRNP27, DDX5, HSPH1, PPIL4, CBLL1, DHX9, DNAJA3, SNRPF, NPM1, NELFCD, ELAVL2, KPNA1, SUB1, PSPC1, HNRNPH1, METTL3, POLR2H, NUDT21, RAE1, USP25, CWC22, CMAS, CELF1, EWSR1, CSE1L, SART1, PCBP1, RBM3, PRPF31, LSM5, FUBP1
Column: jhd-11-jhd220538-s002.xlsx-Cluster_3-Unnamed_55
Caption: the functional consequence of the interaction. This Htt protein interaction data is compiled in **Supplementary Table 1**  Supplementary Table 1  Click here for additional data file

Genes (104): HNRNPH1, SATB1, HSPA1A, SNRNP27, SNRPG, PPIH, HSPH1, WBP4, BAG1, BAG2, LSM5, NUP153, HNRNPA3, KPNB1, HNRNPA2B1, ELAVL2, TNPO2, PSPC1, CHTOP, TAF15, ALYREF, SFPQ, SRSF1, SNRPD2, NPM1, IPO7, RAN, NUP98, PCBP1, CWC15, DNAJC1, HNRNPK, NELFCD, PRPF31, PPIL4, STIP1, SRSF4, SART1, HSPA8, RBM8A, POLR2A, NUDT21, PPIL1, S100A1, XPO7, TARDBP, ARGLU1, RBM14, RBM39, ILF2, HNRNPA0, DNAJB1, LSM10, HNRNPDL, CCNL1, SYMPK, PRKRA, RBM17, CWC22, CSE1L, PPID, TCERG1, HSPB1, SNRPF, METTL3, SRSF2, HNRNPUL1, HNRNPA1, THOC2, KPNA1, SUB1, SUMO3, DNAJA3, NXT2, SF3B5, SNRPE, KPNA3, SOWAHC, RPS19BP1, USP25, PRPF40B, LIN28A, RBM25, RBM3, SSB, CBLL1, ILF3, FUBP1, TXNL4A, DDX5, PRPF3, MBNL1, C1QBP, SRRM2, SNRPD1, DHX15, SMNDC1, SF3B6, DNAJB6, HNRNPL, CELF1, GTF2F2, NUP205, RALY
Column: jhd-11-jhd220538-s002.xlsx-Cluster_3-Unnamed_56
Caption: the functional consequence of the interaction. This Htt protein interaction data is compiled in **Supplementary Table 1**  Supplementary Table 1  Click here for additional data file

Genes (104): CWC22, HNRNPDL, SNRPD1, WBP4, TXNL4B, LUC7L2, SUB1, SMNDC1, PRPF31, SRSF2, HSPH1, S100A1, RALY, CBLL1, SSB, RBM25, HSPA1A, HNRNPA0, RAN, NPM1, RCC1, NUDT21, HSPA8, HNRNPL, TNPO2, MCM3AP, HNRNPA2B1, HSPA12A, SRSF4, SRPK2, DHX15, KPNA2, SFPQ, PCBP1, USP25, SYNCRIP, HNRNPK, LSM5, ELAVL2, PRPF40B, SATB1, NUP98, DDX5, LIN28A, BAG1, C1QBP, GTF2F2, PRNP, DHX9, DNAJC1, BAG3, RBM39, PPID, CHTOP, EWSR1, SART1, SRSF3, HNRNPH1, ALYREF, SNRNP27, METTL3, SYMPK, SLC2A13, ARGLU1, SENP6, CWC15, KPNA1, DNAJB6, PPIL4, POLR2A, IPO7, NXT2, TARDBP, HNRNPA3, NAA10, NUTF2, THOC2, HSPB1, PPIL1, SNRPG, KPNA3, SNRPE, DNAJB1, PSPC1, DNAJC8, SF3A3, RBM8A, CTNNBL1, TPP2, RPS19BP1, SUMO2, NONO, TRAP1, SF3B6, RBM14, AGO2, SF3B4, SRRM2, HNRNPUL1, HNRNPA1, SUMO3, MAGOH, POLR2H, TCERG1
Column: jhd-11-jhd220538-s002.xlsx-Cluster_3-Unnamed_57
Caption: the functional consequence of the interaction. This Htt protein interaction data is compiled in **Supplementary Table 1**  Supplementary Table 1  Click here for additional data file

Genes (102): STIP1, HSPA9, SUMO2, LSM5, RBM39, SNRNP27, SUMO3, CHTOP, HSPB8, CBLL1, NAA15, TNPO2, SRSF4, HNRNPK, CMAS, NUP93, HSPA1B, HSPA1A, POLR2A, SNRPD1, HNRNPA3, SNRPE, DHX15, SRSF2, HNRNPUL1, NUP205, SUB1, PRPF4, KPNA4, LSM8, DHX9, HSPB1, RPS19BP1, SF3B5, SF3A3, IPO4, SFPQ, XPO5, HNRNPH1, METTL3, PPID, PPIH, HNRNPDL, PRPF40A, HYPK, NUP98, TPP2, RBM14, PRPF3, RCC1, RBM25, SART1, KPNB1, HNRNPA2B1, PSPC1, CSE1L, SNRPG, ALYREF, RBM3, PRNP, WBP4, SRRM2, AGO2, SF3B6, DDX5, SYNCRIP, RBMX, PCBP1, HSPA8, STAU1, HNRNPH2, DNAJC1, RALY, NUDT21, DNAJB1, DNAJC8, C1QBP, HNRNPA1, PRPF40B, DNAJB6, SYMPK, GEMIN7, NUTF2, GTF2F2, ELAVL2, SATB1, BAG3, LIN28A, FUBP1, HNRNPA0, ARGLU1, NONO, PRPF31, NPM1, TARDBP, NAA10, BAG1, ILF3, RBM8A, RBM17, PPIL4, HSPH1
Column: jhd-11-jhd220538-s002.xlsx-Cluster_3-Unnamed_58
Caption: the functional consequence of the interaction. This Htt protein interaction data is compiled in **Supplementary Table 1**  Supplementary Table 1  Click here for additional data file

Genes (100): CWC15, HNRNPA2B1, HNRNPA1, NUP153, NPM1, DNAJA3, RPS19BP1, SNRPF, SFPQ, PRPF4, HNRNPA3, HSPA8, AGO2, RBM8A, RBM3, GTF2F2, HSPA1A, MAGOH, TCERG1, SUMO3, NUDT21, ELAVL2, SNRPD1, PSPC1, TNPO2, SRSF2, KPNB1, DHX15, PPID, KPNA3, SNRNP27, PCBP1, NUP93, POLR2H, SATB1, SART1, SOWAHC, BAG1, LSM5, PRNP, BAG3, SRSF1, C1QBP, PPIH, HSPA2, PRPF3, SF3B4, TARDBP, STAU1, DNAJC8, ALYREF, DDX5, RAN, HSPH1, CBLL1, SMNDC1, DNAJB6, NUP98, DHX9, RBMX, PRPF31, ILF3, HNRNPH1, CMAS, SUB1, HNRNPK, DNAJC1, LSM8, IPO4, BAG2, THOC2, MBNL1, SNRPE, PPIL1, CWC22, ARGLU1, SF3A3, METTL3, RBM25, SRRM2, CELF1, HNRNPAB, MCM3AP, RBM14, NUP205, RCC1, SNRPD2, SRSF3, XPO5, HSPB1, DNAJB1, HSPB8, SRSF4, SYNCRIP, TPP2, PRKRA, CHTOP, FUBP1, LIN28A, KPNA2
Column: jhd-11-jhd220538-s002.xlsx-Cluster_3-Unnamed_59
Caption: the functional consequence of the interaction. This Htt protein interaction data is compiled in **Supplementary Table 1**  Supplementary Table 1  Click here for additional data file

Genes (106): SNRNP27, HSPA8, SFPQ, PRPF40B, GTF2F2, UBL5, NAA15, SNRPD1, ALYREF, NUTF2, SYMPK, SMNDC1, SRRM2, SENP6, HSPA2, CWC15, SART1, PSPC1, PRPF31, NUP205, S100A1, THOC2, C1QBP, HSPA1L, PPIL1, RPS19BP1, SF3B6, NPM1, RALY, RAN, SNRPE, TXNL4B, NUDT21, HSPH1, HSPB1, CELF1, ARGLU1, NUP153, TCERG1, DHX15, FUBP1, SF3B4, HNRNPH2, HNRNPA1, PPID, SUMO2, PPIL4, DNAJC1, PPIH, SNRPF, TAF15, CBLL1, DNAJA3, MCM3AP, PRPF4, LSM5, CHTOP, MAGOH, MBNL1, ILF3, SF3B5, BAG3, BAG1, SUMO3, HNRNPA3, HSPB8, POLR2A, SUB1, RBM14, RCC1, DHX9, HSPA9, DNAJB6, RBM25, DDX5, TSLIG3A, HSPA1B, PCBP1, RBM8A, CSE1L, AGO2, NUP98, HSPA1A, TARDBP, LSM8, DNAJB1, HNRNPL, HNRNPH1, SRSF1, HNRNPA0, SYNCRIP, STIP1, SATB1, STAU1, SF3A3, ELAVL2, ILF2, SRSF2, CCNL1, KPNB1, HNRNPA2B1, METTL3, SNRPD2, KPNA1, KPNA3, DNAJB2
Column: jhd-11-jhd220538-s002.xlsx-Cluster_3-Unnamed_60
Caption: the functional consequence of the interaction. This Htt protein interaction data is compiled in **Supplementary Table 1**  Supplementary Table 1  Click here for additional data file

Paper: PMC9484122 (part 2 of 6)
